Paper: PMC9445397
Source: Rummagene, which extracts columns of genes from supplementary tables. Genes are given as human symbols even where the study used another organism, and not in the table's order.

Column: mmc7.xlsx-ceoutput-Genes
Genes (101): LOXL2 DNER POLE2 AICDA NMB CCND2 PRDM1 IRX3 AHNAK2 PLCL1 OTOGL TMEM45B SGPP1 ANLN SUCLG2 ARK2C PPM1H CA2 SIPA1L2 PAPPA PELI2 E2F8 KCNJ2 MYBL1 RASD1 SCD EZH2 L1CAM BMPR1B SLC41A2 CMTM4 PFKFB3 TBC1D13 ERBB4 PHLDA3 ZNF395 DDIT4 LRP1B SELENBP1 BCL11B DOCK3 ATP1A1 TFCP2L1 COL1A1 RNF149 KLHL3 KIF21B GALNT3 SHROOM3 PRKCA VAV3 COL5A2 DUSP4 CENPK E2F7 PLCXD3 HECW2 SNAP25 FMN2 GABARAPL1 PXDN NEDD4L PMEPA1 CXCL2 DNAJC6 GATA3 TFAP2A HOXB8 PFKFB4 FGF9 MAP3K9 FGF11 SPARC PTP4A3 LIMD2 PTTG1 FGFR2 LY6E TNFAIP3 TBX3 BCL11A CADM4 IL2RB TGFBR3 NRARP PLEKHA6 PLAG1 LRRC41 VEGFA TCF4 CORO2B NAP1L2 SCARB1 GXYLT2 NHSL1 EGLN3 PTHLH LOX APLN SPRY1 INHBB

Column: mmc8.xlsx-rt1-Genes
Genes (11): RNF149 EZH2 CADM4 POLE2 E2F8 DOCK3 MYBL1 PTHLH E2F7 PRDM1 LIMD2
